Paper: PMC13802788
Gene lists read by software from the paper's tables and supplementary files (Rummagene). Names were converted to human gene symbols, whatever the organism studied; row order is not kept.

Column: v1.xml-Table_2-Protein
Genes (8): ANGPT2 CDH5 PROK1 TNNI3 TFPI2 GDF15 CGA PAPPA
